Paper: PMC7480505
Gene lists read by software from the paper's tables and supplementary files (Rummagene). Names were converted to human gene symbols, whatever the organism studied; row order is not kept.

Column: ZJEV_9_1812261.nxml--Protein_abbreviation
Caption: The full names of all proteins, antibody information, and concentrations are provided in **Table 2**  Proteins and their respective antibodies, used in the experimentsActinAGO2APPL1ARP3CalnexinCaveolin-1CD63CDC42Clathrin heavy chainEEA1GAPDHGM130GW182HALAMP1αPAKRAC1RAB34RAB5TSG101
Genes (13): AGO2, APPL1, CD63, CDC42, EEA1, GAPDH, GOLGA2, LAMP1, RAB34, RAB5A, RAC1, TNRC6A, TSG101
